Paper: PMC9601604 (part 1 of 2)
Gene lists read by software from the paper's tables and supplementary files (Rummagene). Names were converted to human gene symbols, whatever the organism studied; row order is not kept.

Column: NIHMS1841143-supplement-SuppTable-1.xlsx-Sheet1-LISA_analysis_identifies_potential_co-regulators_of_genes_upregulated_in_FOXO3_high_GBMs
Caption: families, as well as a member of the polycomb repressive complex (Figure 3A and **Table S1**)
Genes (1276): POU2F1, PARP1, ZNF687, FUS, NCOR1, ZNF543, ICE1, HDGF, CALU, NFAT5, BRD1, SMARCA5, BANF1, NFATC3, AGO1, HEXIM1, ZNF410, FOXK1, HDAC1, ZNF518A, ZNF324B, LCOR, ZNF701, NFE2L1, TOP1, ARID3B, PRDM10, HOXB1, DPPA2, TOP2B, BTAF1, ASCL1, KMT2A, RBPJ, TERF1, WDR5, ZNF222, ZNF318, NFYC, ZNF554, SUMO1, NR3C1, NEUROG2, ZNF805, BCAT1, ZNF84, STAT4, HDAC4, DIDO1, ZNF71, SND1, ZIC2, INTS3, ZNF418, ZNF432, DYRK1A, AGO2, MYBL2, RFX5, HOXA4, BATF, MAX, PDX1, ZNF417, SON, SLC22A2, HDAC8, MAPK1, ZNF124, KDM4A, ESR1, CHD1, HSF4, NFIA, ZNF792, ZNF445, ARID1A, ZNF334, TCF7L2, ZNF586, ZNF391, ZNF654, HOXB8, DLX2, ZNF184, POU2F2, SRPK1, ZNF891, ZNF823, FOXR2, ARID1B, ZNF133, NUP98, NR1H2, FOXF1, CTCF, ZNF674, RBAK, DNMT3B, GTF3A, SIRT3, PIAS1, ZBTB18, PAX5, CDX1, ZNF266, ZNF101, POLR3D, TP63, NFE2L2, ZNF33A, SIX1, NFYB, USP49, ILK, ZNF331, SCML2, ZFP2, MEF2A, HES7, ARNT, PCGF5, STAT1, GATAD2B, ZNF324, CEBPD, ZNF711, MECOM, ZNF716, SP1, ZFP3, E2F1, XRN2, AHCTF1, TRIM22, ZNF736, CHD2, TFAP4, SMC4, HMGN1, ZNF492, CIITA, YBX3, LYL1, CREB3L1, NR2E3, CREBL2, PRDM6, ZNF614, TOE1, ZNF564, DUX4, MTA3, BMI1, H2AZ1, ZBTB4, ZNF76, MEF2D, NANOG, BDP1, NONO, KLF13, DDIT3, INSM2, ZNF366, ZNF527, ZNF750, ZNF597, CBX2, TEAD2, SOX4, GLI2, SMC1A, FOS, KLF11, ZNF585B, JMJD1C, ASH1L, GTF2E2, MYOG, MEOX2, ZNF611, ZNF613, RBBP5, HJURP, SPDEF, EHMT2, PPARG, ZNF439, TFAP2C, ZNF582, RBL2, ZKSCAN5, SUPT20H, SOX11, SIRT6, EGR1, DROSHA, INO80, PGBD5, ZNF596, ARNT2, CHRM2, ZNF649, HOXC8, ZSCAN29, ZMIZ1, GRHL2, BRPF3, JUN, KLF5, GTF3C2, ADNP, ZNF644, ZNF584, BRF1, DBP, H1-5, ATOH1, INTS11, ZNF235, ZNF549, PPARA, ZNF333, JUND, PATZ1, SALL4, PROX1, PSIP1, KLF9, NR1I2, GATAD1, ERCC6, CEBPZ, ZNF512, USF1, PRDM12, PLAG1, KLF7, ZNF681, TRIM28, ATF7, ZNF557, ZNF528, ZNF304, NFIB, BRD3, HINFP, CASP8AP2, NOTCH1, HSF1, PPARD, NIPBL, ZNF626, TEAD4, NKX2-3, ZNF816, CARM1, ZNF530, HES2, FOXC1, ELK4, LEF1, ZFP41, MZF1, HMGA1, IRF9, JMJD6, ZNF90, ZNF83, MYNN, ZNF283, ZNF224, ETV7, ZNF354B, ZNF154, ZFP42, CDC5L, SP140, ZNF860, CNOT3, PAX6, ZNF329, MBOAT4, HOXB4, ZNF585A, KDM6B, CHAT, RCOR1, NFE2L3, ZNF774, TGIF2, OGA, LRWD1, ZNF768, MIER1, NKX6-1, LMNB1, TCF7L1, LMTK3, HES1, ZNF540, ZNF695, CEBPA, BRD9, ATF5, ZNF140, BBX, KDM5B, FANCD2, ZFP82, DAXX, LIN9, DDX5, TFAM, SNAI1, MLLT3, ZNF595, ELK1, MEF2B, GATA6, ZMYND8, GTF2B, EZH2, CDK9, ELL2, ZNF93, ID2, IL1B, TFEB, RUNX2, RAD21, NFATC4, CDK6, ZNF143, NPAT, ZNF846, UBP1, FOXK2, BCL11B, E2F2, NCAPG, CBX6, ZNF280D, CIC, ZBTB26, SMAD1, STAT3, RAG1, CEBPG, THAP4, OTX2, PBX3, ZNF488, HOXD13, ZKSCAN2, PBX1, ZBTB40, ELK3, H3-3B, KMT2B, ZNF620, SNAPC4, ID3, POU5F1, ZNF44, SNRNP70, CBFB, TFCP2, IRX3, ZSCAN16, ZNF460, RBCK1, PPARGC1A, BCL11A, ZNF765, TRRAP, ICE2, ZBTB12, ZNF675, CHD5, PHF20, ZNF800, ZNF2, ELF1, TP73, KAT5, MAFB, PCGF1, SMC3, MCM3, ZNF8, ZFP28, THAP11, ZNF770, GTF3C1, HOXA5, PIAS4, RELB, KDM5C, RYBP, ZFP69B, AFF1, TSC22D4, HLTF, TAF15, SETDB1, ZBED4, MAZ, KDM1B, KLF1, CDK8, MBTD1, FERD3L, HDAC6, RUNX1T1, ZNF302, PML, HOXC6, ZNF121, ZNF18, ZNF431, HES4, ZNF764, ZNF335, FEV, HNF1B, TCF21, ZNF165, MAP1LC3A, ZXDC, ZNF189, SNAI2, DKK1, EWSR1, ZNF516, HESX1, FOSL2, ZNF571, IKZF5, LHX6, EPO, ATF1, RUNX3, HDAC3, GATA4, ZNF180, CAMTA2, REST, PCGF2, TAF1, GLI4, LMNA, FOXF2, TIAM1, ZNF605, RFX2, HOXA10, ETS2, ZNF211, ZNF708, CEBPB, ZSCAN5B, TERF2, LHX3, ZKSCAN8, OVOL2, ZNF181, TAT, ZNF75D, BACH1, DMRT2, DLX1, MECP2, ZNF236, ZNF248, ZNF566, ZEB2, ZNF341, BCL3, BPTF, PHF2, MXD1, CTNNB1, EPAS1, ZNF639, SIN3A, ZBTB48, ASCL2, SCRT1, ZNF37A, KLF10, KAT7, AUTS2, ZNF239, H2AX, ZNF273, STAG1, PBX2, ZIM3, SRCAP, ZBTB10, HAND1, TBXT, ZFP57, ZNF398, ZEB1, NR4A2, OLFM2, ZFAT, IKZF1, DEAF1, PGR, CLOCK, BRD7, RBBP4, E2F7, TBX5, MAFG, ZFP1, MSX1, ZNF483, HOXA7, ZNF423, SOX9, RORA, CSNK2A1, TCF7, IRF3, HBP1, ETV6, ZNF285, MYBL1, SETD1A, GUCY1B1, KDM3A, ZNF225, PYGO2, GMEB2, ZFX, ZNF85, ZNF707, ZNF48, SRPK2, EHF, ZNF141, MED12, BCOR, ZNF570, DEK, ZNF610, PAX2, KDM1A, BCLAF1, ATRX, ZNF567, HDAC2, ZKSCAN3, ZNF550, ZXDB, PLRG1, SF1, ZNF786, ZFP14, YY1, HIF1A, TET2, MEF2C, CDK2, CTRL, SMAD2, FOXD3, SIX5, LEO1, DCP1A, KAT8, ZNF480, ERF, IRX5, NCOA1, TTF1, ZNF793, NCOR2, ZFP37, THAP1, CREB1, ZNF490, FOXM1, IRF2, MTF1, DNMT1, ZBTB49, GLIS1, PRDM9, ZNF449, SNAPC2, MLLT1, DLX4, RXRA, HAP1, ZNF778, HNF1A, ZBTB42, EGR2, ZNF337, SMARCA1, EBF3, STAT5B, SETX, TRAF7, RLF, PAX8, ZNF354A, ZNF205, RARG, FLI1, ZNF519, ZNF730, ERCC3, ZNF580, ZBTB17, ZNF34, ALKBH3, PTTG1, ARID3A, CHAMP1, ZNF479, ZNF263, MBD4, RAD51, ZNF619, SOX2, HIC2, PITX3, KAT2A, ARID2, ZNF615, ETS1, CASZ1, ZNF257, ESCO2, UBE2I, MYB, KDM5A, ZNF782, HOXA13, RPA1, ZNF799, ZNF669, ZNF223, ZNF35, ZNF749, LARP7, ZNF789, RAG2, HNRNPLL, CAMTA1, ESRRA, RPA2, FOXP2, IRF1, TGIF1, TERT, ZNF41, VDR, ING2, SMAD5, ZNF114, ZNF563, MYF6, ZBTB33, ATF4, MED1, JUNB, SFPQ, BARX1, RFX1, AFF4, PRDM11, TARDBP, ZNF24, SUZ12, TFDP1, BARHL1, L3MBTL4, NR5A2, IKZF2, SPIB, ELL, NRF1, ZNF441, MEIS2, HOXA11, GCG, ZNF33B, HSF2, ZNF45, MBD2, PCGF6, NR1H3, AR, ZNF260, E2F8, FOXH1, CEBPE, LDB1, CUX1, ID4, RNF2, ZNF284, MAP2K1, EGFR, E2F5, MNT, ZNF354C, USF2, ZNF287, CSDE1, SMARCC1, NHLH1, ZNF136, PMEL, FOSL1, ZNF28, ZNF382, MCM7, GAPDH, ISL1, NKX2-2, RAC3, XRCC4, NSD2, NFYA, ZC3H11A, ETV4, HOXA1, MYOD1, EMSY, SRC, ZNF783, PRDM4, TCF4, NR1D1, SOX3, JDP2, ZNF317, CBX1, WRNIP1, BACC1, ZNF212, NEUROD1, TBX3, PITX1, ZNF442, TSHZ1, ZNF394, MBD3, SRF, TFE3, ID1, E2F3, ZNF19, ZNF561, ADNP2, HOXB2, ZNF618, SMARCB1, CHD8, SMARCA4, ZNF558, ZNF684, HOXA9, TP53, ZNF587, EOMES, ZNF784, ZNF552, PRKDC, ZNF780A, GATA3, XBP1, BCL6, GMEB1, COPS2, HOXD11, ZNF197, BRD2, SOX15, ALX4, MXI1, ZNF776, ZNF880, ZNF217, CENPC, STAT2, E2F6, ZNF16, MAML3, ZNF682, IRF4, MEIS1, WDHD1, NKX2-5, ZNF75A, CENPT, ZNF346, ZNF548, ZNF69, BHLHE40, TET3, MSX2, EVX1, LOXL1, NKX2-8, ZNF92, NFRKB, SRSF3, POLR3G, ZNF264, SOX10, HNF4A, SFMBT1, TCF12, ZNF623, ZNF135, KAT2B, PHF8, CBFA2T3, ZNF182, ZNF282, EBNA1BP2, PSMA7, GTF2A2, LHX4, ZNF74, TBP, ZFP69, EED, HOXB7, SMARCC2, ZNF555, ZNF350, GREB1, NR2F6, SUPT5H, RAX2, FOXP1, ZNF875, NR0B2, ZNF292, CD59, MAFK, ZNF169, MDM2, PRPF4, LHX5, ZNF407, GPS2, KDM4C, ZBTB8A, NR4A1, STAT6, MBD3L2, SP2, MYCN, ZSCAN2, SSU72, GATA1, BHLHE41, TLX1, ZNF592, ZNF320, BMAL1, WIZ, ZNF25, PALB2, MCM5, HEY1, ZKSCAN1, FOXO3, HIVEP3, TRPS1, TDRD3, SMARCE1, ZNF419, ZNF30, MEN1, KLF12, UHRF2, DLX6, PRAME, TAF3, MAF, RXRG, RELA, SP7, SMN1, ATF3, CHD3, HES5, ZNF565, SATB1, REPIN1, GZF1, KLF3, HOXB5, ZNF81, ZNF26, ZIM2, TBL1X, DNMT3A, ZNF808, ZNF146, HCFC1, ZBTB7A, ELF4, DDX11, RFX7, ZNF467, HEYL, TBX21, CCR5, NR2C2, ATF7IP, YBX1, PHF6, IRF8, ZNF525, CTBP2, ZNF362, ETV1, ZNF600, CBX4, GTF2F1, KLF4, DRAP1, KMT2D, EGR3, TAL1, PTPN11, NFATC1, ZNF502, GATA2, GABPA, ZNF581, ZNF10, ZNF274, ZNF17, YAP1, CCNT1, FOXO4, KCMF1, NFKB1, DDX21, ZNF100, ZBTB1, BRD4, JAZF1, DICER1, GLYR1, NR2F2, HOXB13, ZNF383, IGF1R, CD34, HIRA, ZNF791, ZBTB2, PRDM1, NBN, CREB3L4, HOXC13, ZNF157, ZNF254, KLF16, CD74, HNF4G, ASH2L, CHD4, BARX2, MIXL1, HNRNPL, WWTR1, ZNF134, ZNF436, ZNF425, ELF5, REL, ZNF214, EPC1, ZNF132, ZNF706, ATF6, HOXB6, BAHD1, CREBBP, SSRP1, ELF3, ZBED1, ZNF705G, MRE11, CCND2, ZNF547, GFI1B, ZBTB7B, HECTD1, ZBTB39, ZNF7, OVOL3, BRF2, ZNF529, ZZZ3, ZNF501, SNAPC1, IRF5, SKI, MTA2, TAF7, BATF3, NFIC, MXD3, HP1BP3, FOXD2, STAT5A, CBFA2T2, EGLN2, ZMYM3, ZBTB6, RING1, SMAD4, APOBEC3B, IRX2, BRCA1, JARID2, TEAD1, FEZF1, CREB3, CDX2, DPF1, VEZF1, SAP30, ZNF311, ZNF202, LMX1B, F2RL1, NR2F1, KDM4B, KDM2B, ZNF616, CBX5, FOXP3, ZNF790, ZNF574, BANP, ZNF175, ZSCAN31, FOXO1, SPI1, KLF6, IRAK4, NFE2, RBP2, ZNF627, NKRF, SP3, ZNF322, NFKBIA, HLF, ZNF3, ZSCAN5A, SMAD3, ZNF433, RUNX1, PRDM2, MYF5, EMX1, BMAL2, ARRB1, NEUROD2, NELFE, CAVIN1, RB1, HOXA6, ZNF573, ZMYND11, GCSAM, RARA, PAF1, CREB3L2, SREBF2, TRIM25, BACH2, NFIL3, HOXD1, ZNF714, ZNF641, GTF2I, SUMO2, ZFP90, POLB, HIC1, AEBP2, ZNF692, POLR2M, NCAPG2, ORC2, KLF15, NME2, POLR2H, ZNF506, ZNF737, NELFA, ASXL1, ATF2, CDKN1B, ZNF664, NEUROG3, HIVEP1, ZNF740, TFAP2A, EZH1, ZNF468, TBL1XR1, ZC3H8, ZNF562, WT1, ZNF395, SPIN1, SIX2, HOXD4, ZNF534, ZNF662, PAX3, NR3C2, ZNF484, ZNF300, FOXG1, GLI3, ING5, ETV5, ZNF485, ZNF671, ZNF281, LHX2, SVIL, TFDP2, SMARCA2, TLE3, BTF3, DDX20, PKNOX1, ZNF12, ZBTB11, MAFF, OSR2, LMO2, DOT1L, HOXD9, ZNF785, ELF2, SNAPC5, RBL1, SIX4, OGT, DMRT1, ZNF22, EPOP, ZNF430, NKX2-1, POLR3GL, ZBTB16, TOX4, ZFHX3, PCF11, ZSCAN23, HMGN3, ZNF440, CGGBP1, EP400, UBTF, COIL, ZFP64, SOX13, GLI1, HOXC9, FOXA2, ZNF777, ZNF250, NKX3-1, HHEX, ZSCAN22, CBX7, CHD7, AHR, RPE, ZBTB14, EBF1, ZNF280A, CCNT2, MITF, ZNF589, GRHL1, ZNF384, NFKB2, MSC, POU3F2, KLF17, ZNF343, OTX1, CBX3, POLR2B, IL1RN, MEIS3, ZNF414, GRHL3, ZNF138, CDK12, KLF8, HMG20A, POLR3A, CTBP1, ZNF680, SP4, CDK7, ZNF667, FOXJ2, L3MBTL2, ZNF438, ZNF207, RUVBL1, ZNF879, ZNF267, GLIS3, DR1, NCOA3, CRY1, E2F4, FOXQ1, SGF29, MYH11, GLIS2, CREM, HOXA2, ZNF496, ZNF766, ERCC2, ZNF697, FOXA1, LMO1, ZNF513, USP7, DPF2, ERG, CBX8, H3-3A, PRDM14, SREBF1, ORC1, HMBOX1, CDCA2, SCRT2, ZNF486, ZNF429, TTF2, ZIK1, CTCFL, IRAK1, ZNF454, ZNF837, ISL2, STAG2, TRIM24, TCFL5, ZSCAN20, HOXC11, MYC

Column: NIHMS1841143-supplement-SuppTable-2.xlsx-Shared_targets-Shared_direct_targets_of_FOXO3_and_SOX2_in_NSCs_NPCs_2064
Caption: the two networks (p = 4.24 × 10−125, Fisher’s exact test; Figure 3B and **Table S2**)
Genes (2057): TGFB3, ANAPC1, HMG20A, NUP58, SUFU, EIF2AK3, TUT1, LRRC28, YBX2, IQCE, NUFIP2, ERC1, PARN, B3GALT5, GADD45B, AKAP6, H3C15, TBL1XR1, CCND1, CHFR, SRP54, DOP1B, COMMD1, PCNP, H2BC13, GRIP1, AVEN, PSMB7, NPC2, YPEL4, CDKN1A, PTCH1, FBXO11, DAD1, CREB5, KLHL21, EPC2, BMPR1B, COPZ1, XPOT, RPS24, TXNDC12, TLK2, ATP6V1D, GOLPH3L, E2F4, RAB23, RAPGEF2, KATNAL2, ABHD8, CAP1, NUSAP1, ZNF169, HIBADH, GSR, TMEM88, TIMM10, RPL27A, NUP88, SH3GLB1, ZEB2, GAPDH, SLC38A12, PON2, TMEM167A, PDXDC1, FLYWCH2, IL33, RSPRY1, FH, CS, TMEM59, NBR1, UCHL5, ADAMTS14, DRC4, DNAJC11, C12orf43, ZFP91, JOSD2, SP3, PCNA, ZNF263, KLHL5, UBE2Z, GSG1, PUM1, ATXN7L1, TLE3, PPP1R9B, TBCEL, HEXIM2, PSMB6, MRPS31, PCK2, TMEM91, AASDHPPT, RHEB, SYT11, HSP90B1, FIZ1, ZKSCAN3, RNF44, HBP1, HIC1, MRPS27, RAB2B, YIF1A, IFT88, MNT, ZCCHC14, UNK, FBL, ZNF93, LENG8, POT1, FZD3, AFF1, SOX4, CHST6, RNF13, RNF122, CPNE3, ELAC2, AKT1S1, ADIPOR1, TAF8, NDUFA6, GAL3ST3, PNPLA8, CDV3, SACM1L, TAF13, TRIM2, H3C2, PHF23, VPS26B, STX5, DES, TSR1, MRPS14, EIF2B4, AFTPH, C16orf46, PNMA1, PIAS4, AXIN2, CCNC, ITPKC, SPTY2D1, NNAT, ZDHHC12, DDX5, SAP30BP, SLC3A2, CYREN, HAGH, GANC, UBL7, GPRIN1, ACTB, RNASE13, BCHE, PPP2R5A, DHX33, MRPL15, VCP, LAPTM4A, CTSV, RGS2, PIGP, ADISSP, TRPC4AP, SETD3, NAP1L1, CERT1, DBR1, XBP1, GTPBP2, CNNM4, RPP30, RNF139, PLEKHA1, PTOV1, PRPS1, ATP1B1, ZNF277, SLC15A2, ABHD4, CCAR1, MAD2L2, CTTNBP2NL, EEF1B2, TMEM33, FASTKD4, SF3B5, HEPACAM, NDUFAB1, RPE65, SF3B2, TRIM35, BUB1B, TOMM7, TTC23, NCAPD2, BIRC2, AMOTL2, YWHAZ, NEK8, CYP39A1, SLC17A6, TSC22D4, CCPG1, KLF9, HDAC11, CRTC2, RMND5A, CREB3, PLXNC1, C2orf42, GPR37L1, KBTBD3, NOTCH1, IGSF8, VPS36, MGAT5, VPS72, WDR37, POLR2E, GBF1, PIP4P2, STT3A, WDR19, RCC2, CD7, MED1, OGA, ITSN1, ANKRD13C, ACIN1, ELF2, PUS7L, TTLL3, RRM2, DNAJC2, KYAT1, EP300, ATXN3, MRPL54, PROX1, DNM1, ARSK, SMC1A, STARD4, CUEDC2, TRIO, RAP2B, VPS39, ZBTB5, FNDC3B, ZCCHC8, ZHX1, ACTR1A, BRPF1, SELENOP, TMUB1, SEMA6A, PCYT1B, DHX30, IFRD2, PRKN, ABCD2, RSBN1, THYN1, STK11IP, CLPB, ABCF3, TIMM22, MCEE, C20orf96, TDP1, SEC23A, MYH9, TRIM8, HDAC5, DHX29, DACT3, CDKN2C, PDLIM5, SYNC, TMEM39A, CSTPP1, CPEB4, TDRD3, DUSP4, EZH1, ZC3H10, MRPL44, MRPL50, MORC3, IFT140, ZFPL1, CDK4, CASP9, TRIP4, TACC2, YPEL3, ASPM, TCP1, ABCA7, STAG1, WIPI1, ATP1B3, UBE4B, FNBP4, DHX40, RAB34, TBC1D10B, IKBKE, CNOT12, SFRP4, KIFC3, MTHFS, SLC25A36, REV3L, SIX5, TMEM139, PHF20, DDX47, MAML3, RCN2, RNF167, NUMA1, RCC1, RIC8A, H3C12, KIF5A, NMNAT1, RANBP3L, INTS4, TSPYL1, ELL, FBXO43, H2BC11, DPYSL3, CRY1, FLRT3, PLPP7, TREX1, FBXO9, TXNIP, ZBTB3, MYADM, DUSP12, LRRC46, CBR1, NOP53, ATG2A, UQCRQ, LMCD1, STAT2, JMY, RCHY1, LRP4, FRAT2, KNL1, ATG9A, EIF6, KLF7, XPO1, H4C2, HINT3, KIFC1, STX4, AP4B1, ARHGEF12, SMARCA2, NDUFS7, XRCC5, ZSCAN20, DNAJB9, MACROD1, KCTD14, AKAP10, TPP2, TESK1, RAB36, HTRA2, DGKZ, FGD4, RHBDD2, IFTAP, PRUNE1, OGDH, KIF23, GNA13, MAPKBP1, SAP30, PIP5K1A, HNRNPC, CDCA5, H3-3B, MPP7, MRPL12, LMBR1L, ATG4C, TRMT1, PPME1, MRPL51, RIMOC1, AMIGO3, SESN1, GUCY1B1, SOS1, TRAPPC1, TBL1X, ZNF146, CRYAB, EOLA1, NQO1, HEXIM1, CARD9, ZBTB26, TOX4, WDR59, CIRBP, CDK5, MBD4, TAX1BP1, EAPP, GATAD2A, EPCIP, FZD7, SEC61G, RBM41, LYPLA2, MXRA8, TIAL1, WIPI2, MITF, GAS1, CHST11, JTB, ASAH1, PLEKHA4, PRSS23, NUS1, CNOT10, DCTN4, PPOX, HMBOX1, BTG1, SRF, TFG, MESD, H3C6, ZBTB1, BUD13, ZBTB17, E2F5, MEA1, WDR35, CNOT8, KHSRP, ARHGEF6, GABARAPL1, DSTN, DNAJB12, DNTTIP2, ENTPD1, HES1, H2BC14, ELOVL6, DEPDC1B, PLD1, DBNDD1, NUDCD2, RPLP2, CRAT, TMOD3, HSD17B11, VKORC1, DISP3, PSIP1, ILF3, SLC43A1, GINS2, CELSR3, MBD1, HEY1, SLC49A4, M6PR, TRAK2, MLH1, UBR2, EPC1, CEP63, MRPL10, INTS7, H4C15, WBP1, ZNF585A, NUP107, ABL1, TBP, URM1, PLOD3, ZCCHC4, SASH1, PDE7B, ECT2, PCCA, SH2D5, GRM3, POLR1G, MASTL, IFT80, ATN1, CCDC87, CLK1, RALGPS2, TXNDC16, RANBP17, PIK3R1, AP2M1, BRMS1, DPYSL2, GCDH, POLR2A, MCM4, MXD1, GRK5, FTSJ1, PDE1A, NEURL2, DARS2, IFRD1, ZNF207, MAGED1, ARRDC3, LASP1, MRPS2, HACL1, GRN, HMGB2, ZNF205, RETSAT, RBPJ, GIT1, PLEKHA3, BAZ2A, RIOK2, ENTPD2, C9orf78, CDKN2A, TOR2A, ZCWPW1, SPAG7, RDH13, DLL1, UBL3, ARID5B, NEDD4L, SLC27A1, ARMH3, H2AC19, NARF, EIF4E2, PELI2, CREBL2, MYL6B, ARHGAP11A, NME5, CCNE2, EIF2A, ITFG2, VCL, LEMD2, TFDP2, OSBPL2, ASB4, SH3BP5L, COQ8B, HNRNPA2B1, TUBB2B, U2AF2, TRIM16, PASK, ANKS1A, ZNF628, VCPIP1, PLAA, APPL2, PRR7, PHKG2, CTXN1, SART1, SERPINA3, TNFAIP1, RPA2, ATF6, TCF25, TMEM87A, PRICKLE1, POLK, SPAG5, FAF1, DHX35, KLHL20, IL12RB1, CCN1, VLDLR, PHB1, TAF6L, GABPA, MBD3, SH3GL1, KCTD20, ABCA1, PI4K2A, PIGM, FOXO1, H4C11, HUWE1, SALL2, MLC1, ATP5PF, DYRK1B, CDADC1, ID3, COPS6, DEDD, TRUB1, LNPEP, PA2G4, UQCRB, MRPS18C, PLPP3, AHCYL1, STAG3, UBFD1, BLVRA, SELENOW, USP9X, BANP, MEPCE, JAK3, TRIM7, BCAR3, TUBE1, PSMB3, RNPC3, RRAS, CREB1, ERBIN, TMEM41B, RBBP5, ETFB, GORASP2, CSDC2, KCTD13, NMT1, POU2F3, NME7, SNX17, STIP1, DVL2, CPD, RPL13, DUSP6, KLHL24, RNF130, H4C8, CIAO3, ZNF780A, MAT2A, POLR1F, OTUD7B, ATP6V0D1, SCARA5, FNDC8, POU2F1, TRIM23, PACRG, H2BC18, H3C3, RGS16, NDUFA2, S100A5, CXCR4, SNAPC5, RPL15, CLTC, MCM3, NFIB, PI16, CDKN2D, MICAL2, LMO4, GPC2, PBX1, NSFL1C, MBNL2, RBM39, IQUB, TBC1D23, ZNF142, SLC25A18, POFUT3, TP53, BTG2, TUBA1A, ACBD5, INTS2, DUSP18, CDKN2AIP, TTC33, USP12, EHD1, TMEM106B, DHCR7, TLN1, IARS2, COMMD9, GPR142, DERL2, MTA2, SPRY1, MED17, LSG1, SMO, FLYWCH1, VPS25, CNKSR3, NAB2, TMTC2, RPL27, RALBP1, GALE, SCD, DDAH1, IBTK, SLC25A45, IGSF6, ZNF408, S100A4, SP4, TUT7, YME1L1, NSMCE3, WBP11, GPX4, ALKBH2, DCTN6, PPIL3, MAGI1, LRRN1, NUTF2, MYO1E, SETDB1, IDH2, RPS11, ADAM10, UVRAG, REEP4, MGST1, COPB2, H4C16, DPYS, LYSMD3, LLGL1, DCP1A, RPL38, AP4M1, NKTR, HIF1AN, DQX1, LRRTM2, PNKP, ELAVL2, SCPEP1, DHPS, SERTAD4, ZNF444, MICOS13, MRPL17, TXNRD2, EARS2, RMND5B, BUB1, DGCR8, ABCC5, GJA1, RPS9, ERCC6, NADSYN1, DDX41, ADPRHL1, MAF, C1QTNF2, ZFYVE1, UGDH, NRBP1, PRPF4, RXRB, PLEKHB1, DPP3, GMPR2, EXOC4, PRKAR1A, WDR48, MYC, PHF13, JAK2, PRMT5, DOCK7, ARNT, ABCA2, NRDC, H2AC21, AMT, ZHX3, RPS29, RAMP1, NRARP, H3C4, PSMD12, PEX12, OSCAR, MORF4L1, TTC32, CDC14A, TLE4, OLIG1, PRR14, IK, GTPBP1, IRGQ, RC3H2, EID2, RSBN1L, TGFBR2, PIPOX, XPNPEP1, ACY1, SRI, KIF20A, MRPL41, SETD4, FOS, TBPL1, MYT1, BCKDHA, ARMH4, ZNF646, CLPX, MKRN3, CASD1, TP53RK, PTPRN, WNT8A, SMPDL3B, H2AC18, LEPROT, LZIC, POFUT2, RNF5, ZNF397, CDCA3, SEL1L, MKKS, CCIN, PHACTR4, RUFY3, SMAD4, PSMA6, ATF7IP, GEMIN4, CDKL3, HES3, PAF1, AFG2A, TBCC, XRCC4, SLC5A5, NAPA, LSAMP, FOSB, BCAS3, ZCCHC7, ZNF668, POLR3B, ERCC1, GHITM, MBD3L1, MPHOSPH10, MCM7, RAB5IF, C1orf50, SHC1, ALDH6A1, KIAA1143, SIAH1, EXOSC9, MVP, RUSF1, CENPT, PITPNM1, MAT2B, HSP90AB1, CHCHD6, PPM1B, ZMYM6, ATXN10, TGFB2, CREG2, UTP18, EEF2, RAB5B, GDPD1, NKIRAS1, ZNF3, MAP3K8, WNT5B, LRRC49, RAB11B, TXNDC11, TMEM129, SF3A3, PARVA, DKKL1, STX1A, DCLRE1B, CXXC1, CLPP, EIF2S1, SOCS5, SASS6, CASP2, CTSZ, SLMAP, HMMR, DOCK4, SOX12, CTH, TMC5, SURF6, RPL3, MRPL39, SERINC3, PCSK4, ETFRF1, FEM1A, DEK, JAM2, ELK1, MRPL1, PCDH17, PRP4K, SLC4A9, ANAPC13, C6orf62, TRIR, ATPAF2, GPATCH1, TOB1, TMEM65, TBCB, CEPT1, SPHK2, ASXL1, PHF5A, MRRF, RRP12, PINK1, CWF19L2, PAIP2B, SUCLG1, NSUN6, TMEM94, ERBB4, MFGE8, ACOX2, SH3BP4, MRPL24, GPRC5B, LARGE1, LIN37, TMEM39B, SERPINE1, HACL2, CKB, CENPC, CENPF, VAPA, GGA1, KRIT1, FTH1, RPL7L1, SESN3, PCF11, CACNB2, ASXL2, SULF1, TAF5, GLI2, RPA1, PSMB1, YTHDC1, GRPEL1, DGAT1, TESK2, ZIC2, DNAJB4, FYN, CLIP3, BECN1, TMPRSS7, COTL1, GYS1, ZNF551, BBC3, ENPP2, CHAF1A, PXMP4, PTPN4, IFNAR2, STX7, ALKBH8, H4C3, DPH1, SP9, OGG1, QTRT2, TMEM69, DDX27, PCDH9, PELP1, PABPN1, SLC7A11, CITED2, LZTS2, CFL1, GLRX, ATAD5, RBBP4, POU3F3, ESPL1, CXXC4, SLC25A27, ADHFE1, PBX4, CDC26, CSNK1A1, CX3CL1, TATDN2, AKAP8L, ZNF384, ARL6IP4, WASF2, SLC25A28, BLZF1, ARIH1, AURKB, POP7, SCRT1, TRIM41, PAIP2, MTFMT, GSK3B, VTI1B, GPM6B, TJAP1, ELMO2, ATP5PB, MAP2K7, TOB2, MPND, MIER1, EXOSC2, KIF1B, PRLHR, PBXIP1, RTN4RL1, PKNOX1, DCTN2, SP2, AUP1, NPDC1, GDF9, ATG2B, C14orf119, H4C6, IFT56, IFT20, MARCKSL1, TEAD2, ZBTB45, EHBP1, USP37, RPL10A, CCDC77, SNX15, H3C11, CTR9, ALG9, SLC25A39, GBP5, RBM15, ZBTB40, NPAS4, MREG, ATP5F1C, DYRK1A, NR1D2, PHIP, TCN2, SPOP, CP, ZNF436, EXOSC5, XPO7, DCP1B, PYCR1, ANKRD13B, MTF2, DAPK1, PML, PNRC1, PRKDC, UBE2S, ZNF710, DRC3, PSMD8, EEF1G, ZNF341, H2AX, DOCK9, PDCD4, GFM2, LEO1, STAT3, H2AC8, KCTD9, SOX21, PPP3CA, MOV10L1, HYAL3, EMSY, ETV1, UFD1, CBR4, MRPL2, DGLUCY, DBP, MUS81, TRIM9, OGT, POLR3H, KLC4, SLITRK5, RBM45, TRAK1, IRF2, DDX3X, PER1, SPO11, C3orf62, PITX3, ZNF143, GALNT4, TRIM62, SARS2, TXNDC9, WRNIP1, HIVEP2, KIF27, PPIL2, PTPN6, PCDH1, TOP2B, H2BC15, ZNF250, EPHB1, STXBP5, LRRTM3, RING1, DUSP14, ZMIZ2, ETFDH, PRKAB2, ZSCAN22, NRBF2, IL11RA, KPNA2, SF3B1, MRPS28, CILK1, SLC16A6, HDAC10, MED24, BCS1L, HAPSTR1, LDHB, AGK, CNOT3, REXO1, ENDOD1, PAFAH2, EMP1, RCC1L, ZRANB3, PPP2R5E, BCL9L, KIAA2013, CALCOCO1, ZBED3, LSM10, NR3C2, ZNF597, ELP3, THTPA, CEP135, RPS6KB2, TSEN34, KMT5A, PALS1, NDUFA3, PRDX5, GLO1, RTN3, LRRTM1, CASQ1, CHMP5, FKBP7, PLAGL1, CCNK, NARS2, PRR12, BDH2, RAD54L, CRIP1, RECQL5, CADPS, DMRTA2, DHX8, FXYD6, SMTN, IDH1, RBM18, VGF, NSD3, OIP5, SPRED2, SENP2, BTD, CRYBB1, NPAS3, OPA1, STOML2, FBXO46, TP53INP1, USP22, REPIN1, PIK3IP1, ING3, CAMK2N1, MRPL18, BRCA1, COPB1, FANCA, TM9SF4, LGI3, CCDC90B, KMT5C, ZNF516, RABAC1, DUSP1, ZC3H6, GPBP1L1, MKX, RPL9, GABARAP, MTHFD1, IER2, PRPF19, CYB5R2, TCF3, SNRPD2, G6PC3, HP1BP3, SMC3, ZFP36, CSRP1, CNBP, NOAZFP, USPL1, ST7, BIRC6, PFN2, MCL1, ZFP90, ASF1A, UBE2B, PDHB, SDK1, PSMD3, LMNA, FGFBP3, GTF2B, MTR, IMMT, NAB1, FBXL19, ATP8B2, INTS10, CEP70, CIT, POLD4, FHIT, POLR2I, ITGB8, NIF3L1, OTUD4, VRK3, CSNK1G3, SERPINB9, NFS1, VPS35L, USP5, TBX6, MDH1, CBS, CBLB, PNPLA7, GRK6, NCAPH, TRMO, CAMK2G, EEF2K, RABGAP1, NCAM1, RPS5, LARP4, CBY1, KIF14, TRIB1, GADD45A, FGFR1OP2, GIPC1, INTS9, SPG7, CDC5L, DTL, NCAPD3, ZFAND6, PSMC6, PES1, FYRD1, CETN3, PAK4, ZBTB48, FGF14, TNPO1, H4C1, LGI1, PPM1D, DSEL, TXNL1, DMXL1, TEF, KIF9, ATXN1, ZNF184, KRTCAP2, GTPBP3, MAPKAPK5, GPC6, CSNK2A1, POLR3GL, CDK2AP2, PPP1R15B, RFX1, ACTN4, PDCD10, NUDT3, IMP4, MTMR3, EIF4A2, FGF10, DAB2, ACOX3, RAB14, SPSB2, SAMTOR, OCIAD1, YIPF4, EFNA4, B9D2, ACTR2, TNIP1, COX18, BAG1, ATM, PLTP, BBX, EIF5, EIF4G2, CIC, CENPO, PARS2, TEX261, CHD6, GRB2, ZSCAN10, MBD5, IFT38, ARPC3, ID4, PIERCE1, MBTD1, EYA3, SPARCL1, SMG7, ALKBH7, CENPL, SLC43A2, CACYBP, IFT122, PDK4, FRYL, AUH, ARID2, ZNF613, MC4R, PRMT1, OSBPL7, PIP4P1, TTYH3, COQ7, PNPLA2, LTBR, UNG, CLPTM1, QPCTL, DAZAP2, SMPDL3A, E4F1, RRM1, MON1B, IFI30, TIPE3, RPP38, REEP6, RNF26, LARS1, POLR3E, SLC33A1, KLF5, DPAGT1, PCGF2, SHPRH, RAD21, SFXN1, RCL1, NUDT21, SFXN3, SENP7, CBX8, RANBP1, NME1, MYNN, TSLIG1, SESN2, PITPNM2, ARHGAP18, PGS1, SMUG1, RSF1, KCNAB3, CCDC38, LNPK, POLR3A, KCNJ11, PCMTD1, ZNF704, EIF5A, FSCN2, ARL5B, STOML1, G3BP1, HES6, ZNF2, THNSL1, CYP1B1, IKZF2, POLG2, ACP2, DHX38, YLPM1, GRAMD2B, ELMO1, PSMD1, GMEB2, CTDP1, PRCC, CTNND1, ARHGAP21, NAP1L3, SLC39A3, ACSBG1, RASL11A, MUC15, CCNI, ZFP36L1, ENAH, NFKBIB, PLEKHH2, CTNNA1, WWOX, SLC17A5, SDCCAG8, RHOJ, LETM2, TRIM45, ORAI3, SART3, OS9, ZMYM1, SPEN, MTMR6, SOX5, LIAS, COL9A3, CPEB2, ZNF513, FBXL7, FBXL3, PHF12, AIPL1, DOHH, CGRRF1, CCDC117, MMAB, FKBP8, ZNF688, TMEM64, SLC9A9, TOR1AIP1, TCF7L2, PRKAB1, MED13L, HK1, CKS2, PIGV, ZNF48, SPNS1, FOXO6, ATG5, CNOT9, EGR3, TKT, DNAJC12, WDR26, FIGN, TYW2, GHRH, DDX50, GTF2F2, WNT5A, TNPO3, BCL6, RHOF, NOL6, CUL7, GSTP1, MBNL1, UPF2, GPR19, CAPG, RAB5A, GOLGA5, CPAP, FCGRT, MLLT10, PHC2, DNAJC7, WDR82, RRP15, COX19, ADAMTS6, FZR1, MAML1, ISCA1, ARL4C, ANKRD11, NDUFS1, YPEL5, ARRDC4, EGR1, SPRED1, SPECC1, KIF21A, CMTM3, ATP7A, APOA2, MAFF, MRPL34, SREBF2, PTCD2, EIF2B2, PSAT1, NAP1L4, CCNT1, ZDHHC14, SIDT2, EDA2R, ZFYVE26, TXNL4B, RBM10, NTRK2, WDR24, TP53INP2, LRRFIP1, TBC1D17, PPP1R8, LRP12, E2F3, ARSI, MOSPD3, MAP3K12, PEX1, NSUN3, BCL2L2, PNRC2, ATP6V1F, CNKSR1, MXI1, CNNM2, NDUFA5, TTC9C, UBE2Q1, DIXDC1, RPAIN, SNX1, PDCL, NDUFB4, TUBG1, RWDD1, CLCN6, FEM1B, PHF21B, POLG, TPCN2, IPO8, ADPGK, NDUFS2, PLOD1, DCLRE1C, CPT1C, KCNB1, GPKOW, SOX2, ICMT, EIF3E, DHDDS, PELI1, MAGOH, NACA, KHDRBS3, NPAT, CDH6, PRSS22, PSME4, C1QTNF5, TRIB2, MRPS23, CHL1, ASCL1, GPT2, AANAT, H2AC14, ZBTB7B, C1orf162, NDEL1, EPDR1, CFAP68, VIRMA, APOE, PTP4A2, MIS12, NXNL1, AGPAT1, HSPA5, TMED4, RPS6KA5, S100B, SNN, ZFP62, MAFB, ATF2, AZI2, PPP2R5B, JUP, CCDC40, JPT1, RPUSD2, TAF11, C12orf57, ABTB3, RANGAP1, KCTD5, DDIT4, PER2, PIK3R3, HIP1, MAN1B1, PLXDC1, CDK5RAP2, TTR, SIRT2, MAST2, CTF1, MARK3, UBE3C, NFAT5, NEK2, DENND2B, SSBP1, RIGI, ID2, MOSPD1, USP49, CENPA, CAMK2A, TXN2, CDC123, STAM, SAR1A, CREBZF, VGLL4, SHH, WDTC1, RTBDN, CLNS1A, LPXN, TRAPPC6B, ZNF175, AP4E1, WDR77, TGIF1, HNRNPR, IRAK4, CLK3, SLC12A9, RO60, ZNF212, TARBP2, OSBP, RAB4B, PAICS, PSMD9, SMTNL1, FUZ, HSPA14, CEP164, EPB41L4A, CRYZL1, COL5A2, SMNDC1, ETV5, SSBP3, TAF1, TNRC6B, ARID1A, ZMAT5, BTRC, THG1L, TIMP4, FBXO31, ZNF398, INSM1, TMF1, EIF2B5, RPGRIP1L, IGF1R, TFB2M, ABHD13, MDC1, CDC34, THEM4, DYNLRB2, ZBTB41, STAP2, TOMM40L, IFNAR1, CHST12, KCNJ2, DIS3, MSTO1, ACTR6, CTDSP1, ARID4A, RFC3, DTX4, MYL6, SLC35A4, EIF5B, DTX3L, ZNF32, BRAF, NEK6, RPL22, PER3, MPDU1, SORBS1, NIPBL, TMEM100, B3GNT2, ZNF189, CKAP2, YIPF2, WDFY2, OGFOD2, DRC8, SERPINI1, FBXL20, ARFGAP1, RNF40, YPEL2, TGDS, IREB2, TAF12, POLDIP3, FABP7, ASB15, BAMBI, SOCS2, GSTM2, RNASEL, MED23, BPNT1, WDR45, BDNF, SLITRK6, CAMK1G, RMI1, RUVBL2, ARMC1, KIN, KLHDC3, METRN, SP1, MEF2D, DDX17, NFX1, GTF3C2, SPATA7, RASSF2, TMEM9, PTGDS, NADK, FARS2, PPA2, POLR3D, MARK2, PGM2L1, HDAC9, DDR1, PIN1, RPL23, SLBP, TBC1D8B, H2AC15, RFWD3, CBX3, RPL13A, WBP2, CKS1B, KIF2C, H1-3, SRP14, PMPCB, HAAO, SLC39A10, SLC4A2, NDUFS4, SEPHS2, STOX2, CASZ1, RORC, MVK, DPF3, KCNC3, ATP2C1, BBS9, SOCS1, INCENP, R3HDM1, GABPB1, LTBP3, MYL11, TMOD4, RPL37, ALOXE3, BFAR, ARHGAP12, SCFD2, HINT2, TOM1L2, CDKN1B, SNRPD3, ITGB3BP, UBE3A, OPA3, SLC25A11, NPC1, MTREX, GNB2, MBTPS1, ST13, RNF41, MATR3, AURKAIP1, RPL31, CSNK1D, RAB3A, ZNF519, FOSL2, SPRY2, SLC1A4, ZFHX2, GGPS1, SAP130, TMEM160, REEP3, SMPD3, HSPBAP1, FASTKD1, EPHB3, LRRN3, ARID4B, MRPS12, NRSN1, ZNF608, ZSWIM1, SMC4, SMARCAL1, DNAJC16, FAHD1, NDUFS6, CALCRL, TUBB, FRAT1, CCNG2, ADAMTS4, ANKZF1, FEN1, HNMT, ZNF524, UGP2, SSBP2, SOCS3, AGBL5, EIF3H, OSBPL9, POU3F2, SLC22A12, MRPL36, JUN, TRIT1, ARHGEF1, ASB8, HMOX1, B3GALT2, DENND2A, HS2ST1, ZNF24, LIN54, SKAP2, IFT74, SLC38A2, NDRG2, NCBP3, IRX3, NUDT6, MED25, MTHFR, ZNFX1, AKAP3, ZNF565, ANKIB1, SPAG8, PPP1R7, NDUFA9, TTYH2, MAPRE3, PSMD7, SPARC, SENP3, AGGF1, SNW1, GPR180, FXR2, MBIP, BMF, EIF4A1, AP3M2, CASP3, WNK1, EPM2AIP1, LCAT, HSPA9, CTDSP2, SKP1, OGFOD1, CFAP96, CARHSP1, HPS6, PPP1R14C, RAB30, CCDC15, C11orf58, P4HA1, ST8SIA4, TMEM186, PIK3CG, RFX3, APBA3, TTC14, GEMIN6, RAB1A, CBX2, LSM4, UBP1, CBLN3, GBP6, MMACHC, GET3, ZNF286A, CLASP1, ANKRD54, PIK3R2, ZSCAN12, ZSWIM4, DUSP10, BRD8, INTS3, DDB1, USP20, CLRN1, ZMIZ1, NT5C2, RAB33B, CCDC14, CAPNS1, TMPO
